Gene lists read by software from the paper's tables and supplementary files (Rummagene). Names were converted to human gene symbols, whatever the organism studied; row order is not kept.

Genes (17): ACTB, ADGRE1, CD44, CD68, CSF1R, CXCL1, CXCL10, CXCL2, FN1, IL6, ITGAM, ITGB2, PTGS2, PTPRC, SERPINE1, TNF, TYROBP
Column: fphys-16-1668586.nxml-TABLE_1-Gene

Paper: PMC12672348
